Paper: PMC8891830
Gene lists read by software from the paper's tables and supplementary files (Rummagene). Names were converted to human gene symbols, whatever the organism studied; row order is not kept.

Column: sj-xlsx-2-tam-10.1177_17588359221079125.xlsx-Sheet1-Supplementary_Table_1_A_list_of_entire_genes_in_the_AZ600_panel
Caption: sj-xlsx-2-tam-10.1177_17588359221079125 – Supplemental material for Molecular landscape of osimertinib resistance in patients and patient-derived preclinical models  Click here for additional data file
Genes (50): AGAP4, ATRIP, BCL6, AMER1, ARID5B, ARAF, AURKB, ASXL1, APEX1, BARD1, BCL2L2-PABPN1, APC, BIRC3, BAP1, AXIN1, AKT2, AR, AXIN2, BACH1, ABL1, BCOR, BCL2L1, AKT3, BCORL1, ACVR1B, BCL2L11, ARID1A, APEX2, AKT1, ALOX12B, BCL2L2, ARFRP1, ATRX, APTX, BBC3, ARID1B, AXL, ALK, ABL2, APCDD1, BCL2A1, ATR, ABCB1, BLM, ATM, BCL2, ACVR2A, ARID2, AURKA, B2M

Column: sj-xlsx-2-tam-10.1177_17588359221079125.xlsx-Sheet1-Unnamed_2
Genes (50): CDK9, CBFB, CDH20, CCND3, BRD2, CDK5, BUB1B, BRD3, BTK, CCNE1, CDKN2B, CDKN1B, CD86, CDK4, CD79A, CCND2, CCND1, CDK8, CBFA2T3, CD274, CDKN2A, FAAP100, CBLB, EMSY, CDK12, CARD11, CD80, CDK6, BRD4, CD28, CASP8, CD276, BRAF, CDH2, CDC73, BRCA2, BTG1, CBL, CDH5, CDKN1A, FAAP20, BLNK, CDH1, BRD9, BMPR1A, FAAP24, CD58, BRCA1, BRIP1, CD79B

Column: sj-xlsx-2-tam-10.1177_17588359221079125.xlsx-Sheet1-Unnamed_3
Genes (48): DCUN1D1, DEPTOR, CSF1R, EPHB1, CIC, CUL4A, CREBBP, E2F3, DNMT3B, EGFL7, CTNNB1, CHD1L, CDKN2C, CENPE, EPHA3, CTNNA1, CHUK, DDR1, EGFR, CTCF, CHEK1, ELK1, CRBN, EPHA5, CUL3, CRKL, CUL4B, CYP17A1, DDR2, CYLD, CTLA4, CHD2, DNMT3A, EPHA7, EPCAM, DAXX, EP300, DICER1, CEBPA, CHEK2, EIF1AX, DIS3, EED, DNMT1, DOT1L, DCLRE1C, EPHA6, CHD4

Column: sj-xlsx-2-tam-10.1177_17588359221079125.xlsx-Sheet1-Unnamed_4
Genes (50): EXT2, ERCC6, FGF10, ABRAXAS1, FBXW7, ERCC3, EPHB6, ERG, FGF14, ETV6, EWSR1, ERBB3, ERRFI1, FGF12, FGF3, FANCE, FANCL, FEN1, FANCB, FANCI, ERBB2, FGF6, FANCA, FGF19, ERBB4, FAN1, EPHB4, FANCF, ERCC8, FANCG, FGF4, ERAS, ETV5, EXO1, ESR1, ERCC5, EXT1, EZH2, ETV4, TENT5C, ERCC2, FGF23, FAS, ERCC4, FANCC, ERCC1, FANCD2, ABRAXAS2, FANCM, ETV1

Column: sj-xlsx-2-tam-10.1177_17588359221079125.xlsx-Sheet1-Unnamed_5
Genes (50): GALNT12, FOXA1, GRM3, H1-2, GNAQ, FOXP1, GID4, GNAS, HGF, FGFR2, FGF7, FGFR3, GATA4, GLI1, FGFR4, GATA3, HDAC2, GATA6, FRS2, FH, HLA-A, FLT3, HELQ, GPC3, H3C2, GRIN2A, GAS6, FUBP1, GATA2, HNF1A, FLT4, GEN1, FGFR1, H3-5, GATA1, GREM1, GNA11, FKBP1A, H2BC5, GABRA6, FLT1, GSK3B, HLA-C, H3-3A, FLCN, FOXC1, FOXL2, FSBP, HLA-B, GNA13

Column: sj-xlsx-2-tam-10.1177_17588359221079125.xlsx-Sheet1-Unnamed_6
Genes (50): KEL, IL6, IGF1R, INSR, IKBKE, INPP4B, KIT, ICOSLG, KMT2A, IKZF1, HUS1, KLHL6, KDM5C, IGF1, IDH1, KAT6A, JAK2, KMT2D, KRAS, IL10, HSD3B1, KDM6A, HRAS, IRS1, IGF2, KMT2C, IRS2, IGF2R, HUS1B, IRF8, LATS1, HOXB13, JAK1, IRF4, ING1, KDM5A, INHBA, IBTK, IL7R, IDH2, IRF2, INPP4A, ICOS, KDR, HSP90AA1, KEAP1, JAK3, KLF4, IFNGR1, JUN

Column: sj-xlsx-2-tam-10.1177_17588359221079125.xlsx-Sheet1-Unnamed_7
Genes (50): MAP3K1, LDB1, MAP2K4, MYC, MCL1, MYCL, MALT1, MKNK2, MYD88, MSH2, MAP2K1, MRAS, MITF, LYN, LZTR1, MEN1, LMO2, MLH3, LATS2, MAPK1, MTOR, MPL, MERTK, LMO1, MEF2B, MDC1, MAGI2, MYCN, MAPKAP1, MRE11, LTK, MSH6, MED12, LYL1, MDM4, LIG1, MDM2, MAPK3, MUTYH, MET, MLH1, MST1R, MAP2K2, MAX, LIG4, LIG3, MAP3K13, MKNK1, LEF1, MSH3

Column: sj-xlsx-2-tam-10.1177_17588359221079125.xlsx-Sheet1-Unnamed_8
Genes (50): NR2C2, PHLPP2, PBRM1, PDGFRB, NF1, PAX5, NCOA3, PHF6, PARP2, NFE2L2, NOTCH2, PDCD1LG2, NKX3-1, NBN, PARP4, NTRK1, PGBD3, NCOR1, PAX8, PAK3, NPM1, NFKBIA, NKX2-1, NFX1, NOTCH3, PAK5, NHEJ1, NSD1, NTRK3, NUTM1, PARG, NOTCH4, PDGFRA, NTRK2, NRAS, PALB2, PAK1, PHLPP1, PIK3C2B, NOTCH1, PARP3, NUDT1, NFATC1, PDK1, PARP1, PHOX2B, MYOD1, NUP93, NF2, PDCD1

Column: sj-xlsx-2-tam-10.1177_17588359221079125.xlsx-Sheet1-Unnamed_9
Genes (50): PIM2, RAD17, PTPRD, PIM1, PIK3C3, PIN1, PPP6C, PPP2R1A, PREX1, PTPRT, PIK3C2G, PPM1D, PIM3, PTEN, PTCH2, PNKP, PIK3CB, PIK3R1, PTPN11, PMS2, PLCG2, PIK3R5, PUS10, PPARG, RAC1, PRDM1, POLD1, PRKCI, POLE, PMAIP1, PIK3R4, PIK3CG, POLB, QKI, PRKDC, PREX2, PRKAR1A, PIK3CA, PIK3R6, PPP2R2A, PTPRS, PTPN6, PMS1, PTCH1, RAD1, PIK3R3, PLK2, PNRC1, PIK3R2, PIK3CD

Column: sj-xlsx-2-tam-10.1177_17588359221079125.xlsx-Sheet1-Unnamed_10
Genes (45): RAD51, RBBP8, RET, RHOB, RBM10, RPTOR, REL, RPA1, RAD50, RAD51C, RAD52, RAD18, RNASEH2C, RAD54B, COP1, RNASEH2B, RECQL, RAD21, RASA1, RANBP2, RAF1, RPS6KB2, RHOA, RPS6KB1, RUNDC3B, RICTOR, RB1, RUNX1T1, RNASEH2A, ROS1, RECQL4, REV3L, RAD51B, RNF43, RAD54L, RIF1, RAD51D, RPS6, REV1, RHEB, RARA, RIT1, RPS6KA4, RAD9A, RUNX1

Column: sj-xlsx-2-tam-10.1177_17588359221079125.xlsx-Sheet1-Unnamed_11
Genes (50): SGK3, SUFU, SOX17, SPIB, SLIT2, SMO, SPTA1, SPEN, SDHB, STAG2, SOS1, SUZ12, SH2D1A, SGK2, SDHAF2, SHQ1, SMAD4, SMARCD1, SPOP, SGK1, SDHD, STK40, SMARCA4, STAT3, RYBP, SOCS1, SLX4, SMARCB1, SETBP1, SOX10, SH2B3, SPRED1, SETD2, SDHA, SBDS, SOX9, SOX2, STAT4, SP1, SRC, SLC25A40, SRSF2, SNCAIP, SF3B1, SKP2, SYK, SMAD2, SDHC, SMAD3, STK11

Column: sj-xlsx-2-tam-10.1177_17588359221079125.xlsx-Sheet1-Unnamed_12
Genes (50): TSC2, TNFRSF11A, CCN6, TRAF7, TP53BP1, TOE1, XPO1, VHL, WT1, TRAF2, TNF, TMEM127, TNKS2, U2AF1, TP53, TSHR, TOPBP1, TRAF6, TP73, TGFBR2, VEGFA, TET1, TCF12, TERT, XPC, VTCN1, WRN, TIPARP, TSC1, XIAP, TP63, TBX3, TGFBR1, TNFAIP3, WEE1, TAF1, TOP2A, TRAF3, TMPRSS2, XPA, TET2, WAS, UBE2T, TRAF5, TNKS, TNFRSF14, TOP1, TEK, TYRO3, TRRAP

Column: sj-xlsx-2-tam-10.1177_17588359221079125.xlsx-Sheet1-Unnamed_13
Genes (13): XRCC3, XRCC1, XRCC5, ZNF217, YAP1, XRCC4, YES1, ZNRF3, XRCC6, XRCC2, ZNF703, ZBTB2, ZBTB16
